Paper: PMC8770515
Gene lists read by software from the paper's tables and supplementary files (Rummagene). Names were converted to human gene symbols, whatever the organism studied; row order is not kept.

Column: 42003_2022_3026_MOESM3_ESM.xlsx-Fig_2e-Unnamed_0
Caption: upon reasonable request. The uncropped and unedited blot images are available in Supplementary Figs. **1**  Supplementary Data 1
Genes (5): HOPX PDPN SFTPB SFTPC SOX9
